Gene lists read by software from the paper's tables and supplementary files (Rummagene). Names were converted to human gene symbols, whatever the organism studied; row order is not kept.

Genes (7): CDKN1A, GAPDH, MINK1, RAET1G, RAET1L, SQSTM1, ULBP2
Column: fimmu-16-1515605.nxml-Table_2-Primer

Paper: PMC11830804
